Source: Rummagene, which extracts columns of genes from supplementary tables. Genes are given as human symbols even where the study used another organism, and not in the table's order.

Genes (1567): IGFBP4 AGPAT4 SNCG BIRC6 RAC1 INSR FN1 OSCP1 RUNX1 ID3 PPP1R14A GNA14 FAR1 STAU2 HTATIP2 SIK2 CEP85L COL25A1 GATAD2B SPATA20 LYRM2 ITGA9 MPP7 SLC7A11 KLHL7 MYL12A RBCK1 GAS7 SRSF9 EPB41L5 FOS ADAM12 CTNNA1 CACNA2D3 ZDBF2 ECM1 PCDH9 PLPP1 UBE2M BCAS3 NDRG4 TMBIM1 RIOK3 ANKMY2 PTPRF SLC7A6 GHDC PLGRKT PUM1 HYCC1 BOK PAK3 EIF2AK2 HPCAL1 PCM1 MRPS18A PSMA4 SOS2 LAMA4 RTN4 FLNC SGK1 AFF4 BCAP31 KIRREL1 ABHD12 PXK DTNA PDCD5 RGS20 CRCP KLHL4 TM2D1 DAAM1 EPB41 DNAJC15 VKORC1 BACH1 ADAMTS16 CMSS1 GPATCH8 SOCS6 DOCK10 FBXO17 DUSP1 ADAMTS2 TPM1 FBXW7 EGR3 CALB2 RALYL EPHA3 GBE1 MKX RBM14 MT-ATP8 NRXN3 B2M MT-ND2 ZNF326 EI24 SERPING1 NOVA1 CDC27 NR4A1 FAM32A KIRREL3 SNTB1 NCOA2 PATL1 ACSM3 SYT9 ZBTB4 MTSS1 TBC1D12 VMA22 ITPR1 FKBP4 NINJ1 SSR4 TAX1BP1 ITPKC GRB10 DDX17 HSBP1L1 KANK1 DOCK8 TENM3 ERC1 FBXO42 EXT1 ENG BBX TLCD4 CCDC69 TTC8 KLHL24 TBC1D2B FAAH PFDN5 ZFYVE9 CNOT4 MPPED2 APEX1 FUCA1 ETNK1 RGS5 RHOBTB3 YIPF3 TGFBR2 SPIDR SEC11A ARID2 MICAL2 MRC2 IGFBP2 BAIAP2L1 SNTB2 EQTN HMBOX1 NSD1 SQSTM1 FRS2 MAST2 MACF1 TET3 CD74 SORBS2 TMEM59 RIC1 FGL2 GJC1 FOLH1 USP34 CCDC25 ATF3 PLAAT3 ADAMTS5 ZMIZ1 ADI1 DACH1 SERP1 STK39 AKNA ACVR1 PRP4K LTBP1 ATP6V1G1 KCNMA1 ABL2 KLF9 TSC22D3 FAM222B SLC35A2 HMOX1 NDFIP1 RIGI ANKRD28 HES1 DAG1 ANAPC13 RDH5 AFF1 ENC1 AKAP10 DIAPH3 PIAS2 COL11A1 SIPA1L1 MSI2 GRIA3 LPL GRAMD2B WDR45 PAIP2 HECTD2 HDAC9 NUAK1 PHF20L1 ROBO1 SIRT1 CTSC NBEAL1 DENND4A FAT3 DAZAP2 AFF2 ITPKB PKP2 TRIM39 CYRIA DOCK3 CD46 ATP6V0A1 PARD3 RFX3 SPRED1 THRB TLCD2 MXD1 RHBDD2 TIAM1 OAF SPARC PLA2G4A ISG15 KNOP1 RAD54L2 NDN CDH11 JAK2 RPS6KA5 GADD45GIP1 IRS1 CTNND1 GPC5 LRRC58 PCOLCE2 GNL1 TGFBR3 RLF PM20D1 BTD CARMIL1 PDGFD BHLHE40 USP53 MMAB HOOK3 SHC1 MGST2 IKZF2 SLC44A1 LRP6 MBOAT2 ATG3 MAPK13 ATXN2 PPP1R10 CBFA2T2 EGFR TM7SF2 MAP2K3 CLSTN2 SRF DYNC2H1 MAP3K13 SCML2 TERF2IP TUBB4B NID2 CPED1 USP6NL GARRE1 TNRC18 SLC24A3 FAM168A NTN1 DEK NOS1AP TNFRSF19 LRGUK ESR1 ID2 CCNYL1 TRIB1 PROK1 FRMD4A GALNTL6 EZH2 MRPL3 IER2 ZNF407 ITM2B GNS CNOT2 STRBP ENPP6 INPP5F IGF2BP2 INTS6 LAMA1 PIP5K1B NEGR1 WNT4 FMN1 LHFPL6 MAPK10 TACC2 SUGP2 MED30 RBP4 EMILIN1 ELOVL6 RELCH GMDS PHACTR2 FILIP1L MEF2D GADD45G ZC3H12A NEO1 SH3RF1 BTRC TRIM35 ST3GAL1 C11orf96 SERPINE1 RBFOX2 SGMS2 RCN2 CEBPD RGL2 STIM1 UBXN4 STAR ARL15 ARHGAP28 ATP11C DENND2C FBXO11 FGFR2 POR UBE2B AGFG1 DPYSL3 WASL ZEB1 CDH2 NUP35 AP3B1 YWHAB TMSB10 UQCRC1 AXDND1 TMEM205 RPS27L RCOR1 ARHGAP18 ZNF22 UPF3A EGR2 CITED2 VEZT KLHL2 NCOR2 TBC1D5 B3GALT1 WDR33 MYLK LAPTM4B STAT1 CPOX TIAM2 WWP1 GULP1 NHP2 NSG1 CIAO1 WDFY2 ARAP2 PSMB10 NT5DC3 ZNRF3 SEC24D RFX7 COX16 CDKN2AIP COLEC11 FAM110B SLC12A6 SLCO3A1 CCNT2 FKBPL VIM LAMB1 CHSY3 RPN2 FAT4 HSPA4 NDRG1 MACO1 SH3D19 CTNNAL1 EIF2AK4 KITLG TDRD5 RPL38 PIK3CD ZNF791 ZFPM2 ACSL4 CAMK1D PLA2G1B HBEGF MT-ND3 SIPA1L2 HEXB DNER SMAP1 COPRS L3MBTL4 SMAD3 DDAH2 KIF26B PKP4 SF3B6 MARK2 ANKRD12 DDOST PTRHD1 RASSF8 PAFAH1B1 MDH2 CNOT11 HEYL UQCC5 PTCH1 NHSL1 USP15 FAXDC2 CNOT6L NET1 CR1 ECRG4 ST8SIA1 MYH10 NEXMIF CYB5R3 PPIF ZFC3H1 YTHDF3 ANGEL1 SSBP3 ADAM9 NAA35 CYB5D1 EMP2 LAMA3 IL1R1 MICAL3 DOCK9 SLC25A30 BTG3 SMARCC1 RSL24D1 STING1 GASK1B FERMT2 TPP1 PTAR1 RAB24 ACAP2 JAM2 PTP4A1 TAF3 FRMD3 WSB1 ELOVL5 XRCC6 NDUFC1 LARS1 ABTB3 SH3GLB2 BACH2 RER1 PLAT TAPBP HTT N4BP2L2 ZHX3 ELMO1 TUFM PDZRN4 ADD3 MAP3K20 HS6ST1 BRK1 ABLIM1 SEC24B UXS1 SUCLG2 CD48 MEIS2 MYCBP2 KLHL40 RBFOX1 GADD45A PLCG2 CDC37L1 CCT7 TPM2 SLC25A17 GABARAPL2 COL4A2 SLMAP SSR2 DKK2 PTTG1IP ANTXR1 PKDCC ARID4B COL5A2 COL3A1 XYLT1 TASP1 DCAF7 CYP17A1 PDGFRA LDLR PRPF39 NIBAN1 RDH11 TWIST2 HERPUD1 ALKBH3 STK38L PSMB7 AGAP1 SQLE SNX6 MRPL24 AMOTL1 FBXO32 RUNDC3B IL1RAPL1 C6orf62 ACSBG1 DDIT3 DTX4 ECPAS MAPK8 RBM17 VPS52 ARK2N PROS1 MASP1 PEG10 IKZF4 MAN1A1 TPST1 ERBB3 CAVIN1 TCF21 TKFC STXBP5 ARX STXBP5L POMP RRAGA MYO1B RBM39 ROCK1 ETS2 VPS28 USP54 APPL2 SLC38A2 SPEN ADAMTS12 MAFF ENPP3 SLC35F1 STK35 ASCC3 FRMD6 CFAP97 LHFPL3 INHA TRANK1 GPRASP1 CDH13 ID1 CARD6 ZNF711 NPR1 DZIP3 WDR74 PDZD8 MIDEAS SUGCT SMOC2 CTSF KMT2C DENND2A SOCS2 ZNF395 TRRAP KIF1B PARP1 WHRN INTS6L KLF6 RNF169 SHISA5 NUP153 NCOR1 FOSB DUSP2 RNF138 SLC4A4 MRPL4 DHX15 RECK SPTLC2 HK2 PREX1 TOMM20 ZNF358 TPD52L1 ALAS1 LRRTM3 GREB1 CAPNS1 EBPL DENND5B ACADVL SLC39A14 TSPAN8 APLP2 DUSP9 RPAIN RIMS4 MED15 LRP12 KPNA1 MLEC PDE1A ERRFI1 AHRR EFHD1 NBL1 GSK3B SF3B5 AFTPH ACTA2 DDHD1 PPP1R15A NLGN1 ADCY10 RHEB IL4R TMEM176B C1QTNF4 THBS1 UXT CLINT1 SPRY2 ZNF521 USP36 NFX1 ATOSA POLR1E IPO5 LPCAT3 NPC2 PLXND1 TMEM107 GRM7 LCOR MRAP PRDX4 KCND2 GRK5 PCDH17 HECA P3H2 CYP11A1 RASA3 CSMD1 NPTN ANTXR2 RRAD MRTFA CSRNP1 PREX2 SFMBT2 PHF10 CCM2L RNF217 CNOT6 RAB43 SH3GL3 VPS54 KSR1 CD164 S100A10 ZNF704 GUCY1A1 VRK2 GFPT1 PEG3 COX6A1 ZFP36L1 TBC1D23 TMEM165 PNRC1 TCAF1 SLC5A3 RAB34 YAP1 SHROOM4 UBN2 MSH6 COL6A2 CREB3L1 SKP1 INPP5A CNOT1 LGALS3 MT-CYB EFL1 ARHGAP29 PSMD7 CREBRF AOPEP KDM2A ZMYND11 TGFA BICD1 EBF1 ELOA KIAA1217 ARHGEF6 PHLDA1 DIP2B ELAPOR2 PRPF18 MEF2A EIF4G3 SRXN1 SLC11A1 PARP4 SLC16A9 TEX10 CACYBP HNRNPH1 CD81 SERINC3 CCDC80 FBXW11 MMD2 GABARAPL1 EAPP PPP2R5A YBX3 DNAJA4 AUTS2 WNT5B ING2 USP25 NQO1 CEP192 OSTF1 DFFA PIK3C2A ABCA6 MEX3C SS18 CREG1 SNCA BCL2 MINDY1 HMGN3 ROMO1 PALS1 KDSR ZWINT CRY2 FBP1 NBEA RBBP6 ANO6 NXPE2 SLC36A4 HSPA5 SYNGR1 RANBP17 KDM4C TBL1XR1 ING1 CDK13 SRP9 PDHB NIPBL SUSD4 PHLPP2 GRID2 MRPS10 PGM5 NRG1 SECISBP2L DMXL1 SMARCA1 SLC16A2 FUT8 MON2 MFAP3L ARHGEF3 FTO ANKRD39 DCLK2 NDFIP2 MAP4K3 ARHGAP17 CCNB1IP1 AXL SFR1 ELL2 ITGA1 BUD23 FADS6 EVI5 SLC25A37 RRAGC AQP1 ARL5B SESN2 UST TENT5A GHR HLF RASA1 GFPT2 ZNF341 PDE5A TKT RASGEF1B COL1A2 APP ARHGAP1 SCARA3 KIF13B PA2G4 OSBPL3 TAX1BP3 TDRD1 PPP3R1 RAVER2 COL1A1 MYLIP CCNG2 MEPCE UBR1 SRPK2 DESI2 AHSA1 LRCH1 MPRIP SPART GLIS3 KLF10 CCS RAB30 HEPH FGD6 MXD4 BTNL9 KDM5C MAGED2 GAN LUZP1 HS3ST5 ICE2 KCNT2 IVD BIRC3 LRP10 CALCOCO2 RC3H1 WDR55 MYOF ST6GAL1 STAT3 NDRG2 BBS4 TRUB1 VCAM1 MTIF3 GPCPD1 NCOA7 CAPN12 PTGFRN ATAD2B HS2ST1 MARCHF7 USP3 OSBPL1A UGDH MPG VAMP8 ENTREP1 LAMTOR3 ALPK3 YPEL3 UBR4 PALMD ADAM8 PER2 AAMDC XKR6 DNAJB2 SCYL2 EXOC2 C2CD5 HSPH1 PANK1 REEP3 FRMD5 BCL6 CLOCK KALRN PRNP KANSL1L LAMC1 ITM2C RSF1 NRIP1 STC1 ERG28 ERBIN ASAP1 MRPS24 CRELD1 GNRHR KCTD8 MPC2 PLEKHA5 WDR26 VPS37B SLC40A1 POLR2F APPBP2 FRYL HIF1A YWHAG HDAC4 PCBP1 PTPN9 TMEM86A ACOT13 SSH1 NAB1 DTWD1 DGUOK BTBD7 ABHD17B VCAN MGP DLGAP1 SAT2 TECPR2 BMPR1A KLHL21 ZNF428 NKTR EIF3L SPCS1 C1QTNF7 ARHGAP5 CCT3 COL4A1 FSCN1 EFNA4 ICAM1 OGT FOXO4 SLIT3 PON3 CHUK LTBP3 RPL30 SEMA6A PODN TBC1D4 GNG11 ATG12 IGFBP5 UBE4B TUT4 TLK2 SPATS2L PPARG XPR1 MT-CO3 PDE4B TLN2 CXCL10 PIK3R3 HSDL2 SERPINA5 XRCC5 HSPB1 IL6R RPP25 GNB2 TRPC1 RRAS2 SFRP1 CDKL2 CILP MT-ND5 CLTB RABGAP1L CDV3 EMID1 TMEM135 MAP2K4 SARAF CAMK2G MKKS COL4A4 KAT6B SLC20A1 FHOD3 PDS5A VAT1L TACC1 RNF5 TNKS2 DYRK1A CDKAL1 MMD PHB2 ACTN1 COMTD1 TMEM98 NKAIN2 KHDRBS3 LSMEM1 SULF2 CYRIB MRPS25 FMNL3 SGIP1 LASP1 NRP2 RBM47 EIF3H ENPP2 PPP2R1B S100A6 SRSF6 LSM6 WLS SPDEF ARRDC3 PRSS35 PLAUR ATG13 MED13L CACHD1 GYPC FRAS1 ECE1 GFOD1 TRERF1 NAALADL2 SLC23A2 ACP1 EMP1 SETBP1 PDGFRB PTCH2 PDP1 INPP4B SLC10A7 ADAMTS7 TOR1AIP2 UQCRQ PIK3CA ANKS1B NUFIP2 APOA1 PPP3CA EIF2AK3 FUOM FAM124A KYAT3 DHCR24 SCARA5 PECR COL5A1 FIGN LAMP5 HSBP1 BCAR1 FRK COX7A1 CHD7 CREBL2 C21orf91 DYNLRB1 ZC3H10 HS3ST1 PRICKLE2 UPK1A CYBRD1 PYCARD CUTA ZC3H12C IL1RAPL2 CBX5 FBXL5 WDR59 DENND6B EGR1 TNRC6A GRAMD1B ELP6 FYN GPAA1 ERBB4 GRHPR HACD2 DPYD CAMKMT RALGAPA1 RBMS1 SHISA2 NCKAP5 ACTR1B TASOR2 MLLT3 AFAP1 ZNHIT1 GNG12 SPIRE1 LARS2 PLEKHH2 ATXN7L1 NFIX CYTH2 POU2F1 RAP1GDS1 TMEM164 LIFR STARD13 SLC26A2 MYO1D MT-ND4 YEATS2 RFWD3 DSTN AK1 KHK EXTL2 PTGER3 NALF1 C1orf122 UBE2E2 PKNOX2 GTF2I CCNL2 SHOC2 BMPR1B UBTD2 NR3C2 MRPL11 PPM1E PARP9 NR4A3 PIEZO2 WWC2 CFAP20 NRF1 VEZF1 SYNPO2 ATP2A2 PLS3 FOXP2 AHCYL2 APOD MAP1B MAML3 ADH5 AHNAK UNC13B LMOD1 ME1 PSAP LRIG1 SPOCK2 ZC3H7B DDX10 TRIM9 DOCK7 SLC43A3 DLG1 TSLIG3A LAPTM4A QTMAN PKIA PVR CLTA OAT DENND4C TSTD1 MAP2K1 MET TDRD12 SDC2 TRAF3 FRMD4B TRHDE SDK1 COMT GRIP1 BCL10 HSPA8 MAN1A2 UHRF2 ANXA6 ACSL3 SLC22A17 LXN RIPK2 HSD17B12 ZNF148 CCN2 MAPK6 RAB10 RYR2 DOK4 LIPA AAK1 ARFGEF1 ANP32B LOXL2 C1orf52 PPP2R5E LRMDA FOSL1 TRAFD1 EDNRA KLHL29 GDNF BRD8 ARHGAP42 GPAM HEG1 NABP1 CAV1 F3 SLC25A28 CELF1 GOLGA5 SMIM19 EPB41L2 ABCC9 PCNX1 CREB5 BRWD3 PRCP USP37 PSENEN PIK3C3 VSTM4 PER1 BMPR2 MT-ND6 WIPF3 ALPK1 HTRA1 CCBE1 USP38 UACA MYO1E CRTAP PLTP RHBG ATF6 RMDN2 CEMIP2 KLF5 ACSF2 AZIN1 SPINT2 TRIP12 FGF14 ABCA5 PPA1 RGS7 ERF WWTR1 ASTN2 FER ZNF106 FKBP3 CMIP SPON1 DUSP5 SMYD3 CHD6 FHL2 IKBKG PSMB1 PHF21A RPS5 ADAM22 MAOA PCDH7 MYL9 SOBP CSTB CLASP1 MBTD1 CPA1 CTSK COX4I2 CCN5 CPXM1 ADAMTS1 BAG3 KAT2A SNRPN ZNF827 PLXDC1 TCEA3 CPEB4 THADA NIT2 TNRC6C PLK2 SNAP29 PFKP OPHN1 ATP8B1 RPS6 GAREM1 XRN1 PTPN12 DPYSL2 MITD1 CRTC3 ZKSCAN1 FAM13A HACL2 NAA25 LGALS3BP ZDHHC17 ATP8A2 XAF1 EPRS1 NUMB ALMS1 EFHD2 MTLN DAXX SUCO LEPROT AMFR BUD31 ENPEP FBXO30 GSTM3 DCTN2 MEGF11 SH3BGRL3 CFAP36 RHOQ NISCH TLE4 TXN2 GPM6A PID1 CDYL PRLR PXDN OPTN ZFP36 PTPRK SASH1 ARHGEF17 MRPL16 ACER3 ANKS1A CADM1 REC8 ANXA1 SLC25A21 CCDC134 CLK2 FAM107B DYNC1I1 PDLIM2 PHF12 OSBPL9 HHIP EIF3K PTPMT1 BMP6 A2M LNPK PACS1 PWWP2A SLC35F3 RAPGEF4 PSMB5 PAPSS2 TPM4 MRTFB PRKAG2 ARHGAP24 NHSL2 LEMD3 ZFP36L2 WDFY1 UQCC2 TSPO PRDM5 EXOSC7 ZBTB21 UBASH3B RNF139 ITSN1 ADSL ARPC1B NPM3 EPHX1 COL18A1 FDX1 PTRH1 CXXC4 NDUFAF2 RAPGEF2 NR1D1 SEMA4B PEBP1 CRTC2 MYRIP SPP1 HES7 ATE1 STOX2 KHDRBS1 AQP11 ATP1A1 AIMP1 C2CD2 RNF19B CD44 PSPC1 PLXDC2 SAT1 SEPTIN11 SP3 HIP1 SIMC1 NSMCE2 CDK17 CEBPB CPEB2 OCRL TEAD1 MATN2 ERGIC3 CPEB3 KLF4 RPL13A ST8SIA4 MED29 NAV1 THEM5 ATP2B1 SRGN NRXN1 TUBA4A HSPB6 PMF1 SNX4 MYO9A EMP3 SDC4 MGARP PTPRD SFTPB SEC11C HSF2 PRR16 TSPYL2 GOLM1 MBD5 SERINC5 CMBL STAT5B PDLIM5 LNPEP RTN3 SYN3 IRF2BP2 IFT57 SLC18A2 ECHDC3 CCN1 ITGB5 RLIM MCC IGSF3 ANK3 STT3B TMEM178A MT-CO2 NR4A2 MAP4K5 USP24 SLC8B1 TSPAN5 ZNF384 SLIT2 TFRC PIP4K2A COL6A3 GDE1 CDKN1A METTL9 IGSF11 RBP1 AMOTL2 HBP1 LAMP2 KIF13A ALKBH1 MTCL1 KDM6B SUPT3H RACK1
Column: lnae028_suppl_Supplementary_Tables_S1-S6.xlsx-Supplementary_Table3-Unnamed_1

Genes (122): ZNF148 MEIS2 CTCF SOX17 MTF1 FOXK2 ARX ALX3 NFIL3 MAX RFX3 ETV6 MEF2D FOSB FOXO3 SOX14 POU6F2 HOXA7 PHOX2B ALX4 ESRRG SOX13 LHX1 POU4F3 FOS ZKSCAN5 FOXJ3 HOXC8 KLF14 HNF1B IRF1 MEOX2 KLF15 KLF1 FOXA3 MEF2A FOXA2 POU3F4 FOXO4 PROP1 IRF5 EMX1 FOXI1 KLF4 EN1 FOXP2 SP4 FOXK1 STAT1 TRPS1 GATA3 TLX2 EGR3 ELF3 SP3 CREB5 IRX6 SOX7 RFX4 ERG KLF9 IKZF3 KLF12 ESRRB ONECUT1 IRX2 POU2F2 EMX2 PATZ1 TCF7 SP1 HOXA4 FOXJ2 NR6A1 PBX2 NR2C2 ELF1 POU2F3 ARID5A EGR1 IRF8 TBP RFX2 KLF7 FOXJ1 NR5A1 LEF1 FOXF1 LMX1A FOXG1 DBX1 ATF1 HOXB13 NKX6-1 KLF11 STAT2 ATF2 KLF5 SP2 BBX NR2C1 POU1F1 NKX6-3 POU2F1 FOXP1 FOSL2 PHOX2A HOXA2 RFX5 RFX6 KLF10 SOX15 BARHL2 JDP2 RREB1 HOXD8 ARID3B PRRX1 NR2E1 MSX2 IRX5 MEF2C
Column: lnae028_suppl_Supplementary_Tables_S1-S6.xlsx-Supplementary_Table5-Supplementary_Table5_The_conserved_TFs_in_theca_cell_related_Figure_4G

Paper: PMC11749874
